Gene lists read by software from the paper's tables and supplementary files (Rummagene). Names were converted to human gene symbols, whatever the organism studied; row order is not kept.

Genes (226): APBA1 APOA4 APOF ATXN10 AVPR1A BABAM2 BAG4 BAX BBC3 BCL2L11 BCL6 BDKRB1 BIRC3 BMF BMP6 BNIP1 BRAF BRCA1 BRCA2 BRD8 BTG1 BTK BUD31 CACNA1H CALCA CAMK1 CAMKK2 CARD11 CCL2 CCL23 CCL3 CCL5 CCL7 CCL8 CCND2 CCNH CCR3 CCR5 CD19 CD22 CD96 CDC27 CDC42BPG CDC6 CDK6 CDKL1 CDKN1A CDKN3 CEBPD CETP CHD2 CHRNA7 CLCN3 CLIP1 CNTN4 CNTN6 COCH COQ3 CSNK1A1 CSNK2A2 CTCF CTSA CTSZ CUL4A CUTA CUX1 CX3CR1 CXCL10 CXCL12 CXCL13 CYBB CYP2J2 DAZ1 DBF4 DBNL DERL2 DFFB DHCR24 DLG4 DOCK2 DOP1A DPH3 DUSP6 DYNC1I1 DYRK2 E2F3 ECM1 EGFR EIF3G EIF3J EIF4A3 ELK3 EMCN ERC1 ERCC5 EREG F2R FABP3 FARS2 FCGRT FGD1 FH FLT1 FOSB FSHB GAD2 GCGR GCNT2 GDF5 GDNF GJB6 GLIS2 GNPAT GPX3 GRIA2 GSK3B HAO2 HIVEP3 HMGB1 HNF4A HOOK2 HSPA2 HSPA4L HTR1B IDO1 IKZF1 IL12A IL17F IL6 INTS12 KCND3 KCNJ11 KCNK5 KCNN1 KCNV1 KPNA2 LGTN LLGL1 LMAN1 LTBR MAN1A2 MAP3K5 MDFIC MDM2 MED1 MEIS2 MSH4 MTA2 MYF6 NDUFS4 NHEJ1 NLRP14 NLRP2 NOD1 NOD2 NOP58 NPC1L1 NTRK3 OPHN1 OPN1SW OPRK1 OPRL1 OTX2 PARD3 PBRM1 PCBP4 PCYT2 PDIA3 PDK1 PF4 PIGT PIN1 PLA2G5 PLOD1 POLB POMGNT1 PPP1R8 PTCH2 PTGES3 PTPRC PTPRR PYCR1 PYDC1 RAB3D RACGAP1 RASA1 RASGRP4 RIPK1 RNASE6 ROCK1 RTN4RL1 SAMD4A SBF1 SCAMP1 SHISA5 SIRPG SIRT2 SMAD3 SMG5 SNRNP40 SNRPD2 SPDYA SPI1 SPRED1 SRPK1 STARD3 STUB1 SUPT5H SYT1 TGFB1 TGFB2 THY1 TNK2 TONSL TPD52L1 TRAPPC4 UBB UBE2K UBE2V1 UGGT1 VCP XRCC4 YBX3 ZAP70 ZIC1 ZNF148
Column: pone.0123047.s004.xlsx-Table_S3_C5_BP_trt_5_-_trt_0-Unnamed_67
Caption: Romer Biological Process gene set analysis comparing 5 mg/kg morphine (trt5) to control (trt0).(XLSX)  Click here for additional data file

Genes (216): ADGRB1 APOA1 APOC3 APOL1 ATXN3 AVPR1B BCAR1 BCL10 BCL2L2 BCLAF1 BDKRB2 BIRC5 BNIP1 BNIP2 BOLL BRCA1 BRD7 BRIP1 BRSK1 BTK CACNA1S CALML5 CAMK2A CAPG CARD11 CARD8 CCL23 CCL3L3 CCL5 CCL8 CCND3 CCNK CCR1 CCR4 CCR8 CD1D CD24 CDC37 CDK11A CDKL5 CDKN1A CDKN1B CDT1 CEBPG CHD3 CHPT1 CHRNA7 CLCN3 CLDN16 CNTROB COL11A1 COL4A2 COL4A4 COQ7 CRIPTO CSNK1D CTBP1 CTCF CTNNBIP1 CUL5 CXCL1 CXCL11 CXCL13 CXCR3 CXXC1 CYP39A1 CYP4F11 DAZL DCTN2 DDX19B DERL1 DFFA DHPS DIABLO DNAJC1 DOP1B DUSP8 DYNLL1 E2F2 EBI3 ECT2 EGR1 EID2 EIF3H EIF4A2 ELANE ENO1 ERC1 ERCC5 ERCC6 ERGIC1 ETF1 FABP6 FADD FAF1 FGD2 FGF2 FLT1 FLT3 FOSL1 FPGS FPGT GALNT5 GDF9 GFPT1 GHRH GHRL GLIS3 GNAS GRIK1 GTPBP4 GYG2 GYPC HCFC1 HMGA1 HMGB2 HNRNPAB HPGD HRK HSBP1 HSPA6 HTR1D IFT81 IGF2R IKZF3 IL12B IL9 INHA INTS2 KARS1 KCNE1 KCNJ12 KCNK6 KCNN3 KPNA3 LMAN2L LTBP2 LYN MAN1C1 MAP3K6 MDM4 MED1 MED12 MEN1 MRAS MSH5 MYH11 NAP1L1 NEUROG3 NLRP3 NME5 NOD2 NPM1 NR0B2 NTHL1 NUP62 OPN4 OPRL1 OTX2 P2RY11 PARD3 PCBP4 PDSS1 PEX1 PICK1 PIGU PKMYT1 PLA2G6 PLAGL1 PLCE1 POLD1 POMT1 POU2F3 PPIH PPT1 PREX1 PRL PTGS1 PTHLH PTPRT QDPR RAG1 RB1 RCC1 RIPK2 RNASEH1 RND1 ROPN1B RTN4RL2 SCAMP2 SIRT4 SIT1 SLC20A1 SMAD4 SMG6 SNRNP70 SPN SPRED2 SRPK2 SSH1 STAT3 STS TAF1 TFAP2B TGFB1 TGFB2 THY1 TNFSF13 TNKS TPR UBB UBE2L3 UBE2V2 VCP XRRA1 ZBTB16
Column: pone.0123047.s004.xlsx-Table_S3_C5_BP_trt_5_-_trt_0-Unnamed_68
Caption: Romer Biological Process gene set analysis comparing 5 mg/kg morphine (trt5) to control (trt0).(XLSX)  Click here for additional data file

Genes (217): APOA2 APOE APOL2 AVIL AVPR2 BAP1 BCL10 BCL2 BCL3 BID BIN3 BIRC6 BNIP2 BNIP3 BRCA1 BRD8 BRSK1 BTG2 BUD31 C3 CACNG1 CADM1 CALCA CAMK2B CANX CARM1 CARTPT CCL3 CCL8 CCNE2 CCNT1 CCR2 CCR5 CCR9 CCS CD160 CD274 CD300C CD33 CDC45 CDK11B CDKN1A CDKN1C CDKN2A CEACAM8 CEBPZ CHD4 CHEK1 CHUK CLDN16 CLN3 COL18A1 COL4A3 COX10 CPNE6 CRIPTO CSNK1E CTBP2 CUL1 CUX1 CXCL10 CXCL12 CXCR3 CXCR4 CYP4A11 DAXX DBF4 DCTN3 DDX25 DERL2 DFFB DPH3 DRD5 DUSP9 E2F3 ECD EDA2R EEA1 EGF EHF EIF1 EIF3I EIF4A3 ELF3 ELK3 ELMO1 ENPP7 ERCC5 ERCC8 ERGIC2 FABP7 FARS2 FASLG FASTKD4 FCMR FGD4 FLNA FLT3LG FOSL1 FOSL2 FOXL2 FUT1 GAD1 GAMT GFPT2 GFRA2 GHRHR GHSR GLRA1 GMNN GNAT1 GRIK2 GYS2 HCCS HFE HNF1A HSD3B7 HSP90B1 HSPB1 HTR1E HUS1 ID1 IFNL1 IL17F IL18 INHA INHBA INSL3 INTS3 ITGB1 ITSN1 KCNE2 KCNJ15 KCNK7 KCNN4 KPNA4 LTBP2 MALT1 MAN2B1 MAP3K20 MAP3K9 MARS2 MCM3AP MED12 MED13 MGAM MTSS1 MXD4 MYH3 NAP1L2 NBN NF1 NMUR1 NOS2 NPM2 NSDHL OGG1 OTUD7B P2RY11 PAIP1 PARD6B PDC PDPK1 PDS5B PDSS2 PEX10 PIGV PIK3CB PLAA PLD1 PLK1 POLD2 PPARD PPM1G PPP1R10 PRG3 PRKACB PRKCG PTPRC PTPRZ1 RARS1 RASGRP4 RBP2 RCC1 RERG RGS3 RHOT1 RNASEH2A ROBO1 RPL17 RPN1 RRAS S100B SCAMP3 SIRT5 SLA2 SLC27A2 SLC35B2 SMG7 SNRPA1 SOD1 SRSF1 SSH2 STUB1 SUPT4H1 TGFB1 THRAP3 THY1 TLR8 TNFSF14 TPD52 TPST1 TRIP6 UBE3A UNC5C VDAC1 ZNF675
Column: pone.0123047.s004.xlsx-Table_S3_C5_BP_trt_5_-_trt_0-Unnamed_69
Caption: Romer Biological Process gene set analysis comparing 5 mg/kg morphine (trt5) to control (trt0).(XLSX)  Click here for additional data file

Genes (215): APOA4 APOF APOM AZU1 BARD1 BCL2A1 BCL2L11 BCL6 BIK BMP10 BMP4 BNIP3 BNIP3L BRIP1 BRSK2 C3AR1 CADM1 CALCA CALCOCO1 CALR CAMK4 CAPN3 CARTPT CASP3 CASP8AP2 CCL5 CCNG1 CCNT2 CCR3 CCR6 CCS CD164 CD209 CD276 CD40 CD70 CDC6 CDK12 CDK2 CDKN1B CDKN2A CDKN2C CEBPB CHD1 CHEK2 CHMP1A CLASP2 CLN3 CLN5 CLN6 COL4A3 COX15 CRIM1 CRIPTO CRYAA CSNK1G2 CUL2 CXCL11 CXCL13 CXCR4 CXCR6 CXXC1 CYP4F2 CYSLTR1 DBP DCTN2 DDX11 DDX39A DHPS DMTN DNAJC1 DUSP16 ECH1 EDARADD EDN2 EGFR EID2 EIF1AX EIF2B5 EIF3J EIF4B ELMO1 ENO1 EPC1 EREG ERGIC3 EXO1 F11R FARSB FAS FCMR FGD1 FGD5 FGFBP1 FLT4 FOXD3 FOXP3 FPR1 FSHB FUT2 GAD2 GATM GIPR GLCE GLRB GP6 GPR143 GRIK4 GRM8 HCCS HEY1 HMGA1 HNF1B HSPA1B HSPB3 HTR1F ID2 IFI16 IGF1 IL20 IL21 IL4 INHBA INTS4 ITGB2 IZUMO1 KCNF1 KCNJ2 KCNMB1 KCNQ1 KIAA1217 KPNA5 LAMTOR5 MAP3K3 MAP4K1 MAT1A MDFI MED13 MED14 MGAT4A MIOX MON2 MYH10 MYH11 MYH6 NAP1L3 NCAPH NDUFA13 NHLH1 NMUR2 NR6A1 PAIP2 PARP1 PARP9 PAX2 PDE6B PDK1 PEMT PEX12 PGLYRP1 PICK1 PIGY PIN1 PKN1 PLCB2 PLD2 PLEKHG5 PML POLD4 PPP1R13B PRKACB PROX1 PRSS2 PTGER4 PTPRC PTTG1IP RAB3D RGS4 RHOT2 RNASET2 ROBO2 RPS19 RREB1 RTN4RL1 S100A7 SARS2 SBF1 SCIN SDF2 SECTM1 SEMA3B SKP2 SLC27A5 SLC44A2 SMARCA5 SMNDC1 SNRPB SOCS5 SPN SRSF10 SULT2A1 SUPT5H TGFA TGFB1 TLR1 TLR8 TNFRSF1A TNFSF13 TONSL TPD52L1 TPST2 TRPS1 UBE4A YWHAH ZAP70
Column: pone.0123047.s004.xlsx-Table_S3_C5_BP_trt_5_-_trt_0-Unnamed_70
Caption: Romer Biological Process gene set analysis comparing 5 mg/kg morphine (trt5) to control (trt0).(XLSX)  Click here for additional data file

Genes (220): ADGRV1 APOC3 APPBP2 ASAH1 B3GNT5 BAD BAX BCL2L1 BCL3 BCLAF1 BIRC2 BMPR1B BNIP3 BNIP3L BNIPL BTK BUD31 C2 C5 CALCA CALR CALY CAMKK2 CARD8 CARTPT CASP9 CBY1 CCDC88A CCL7 CCNK CCR4 CCR7 CCRL2 CD2 CD24 CD276 CD28 CD40LG CD74 CD9 CDC7 CDK16 CDK7 CDKN2A CDKN2B CEBPG CHD2 CHFR CIAO1 CLN5 CLN6 CLN8 CLTCL1 COL4A4 CPOX CRMP1 CRYAB CSNK2A1 CUL3 CXCL14 CXCL2 CYP17A1 CYP4F3 CYSLTR1 DAXX DCTN3 DDIT3 DERL1 DLGAP5 DOLPP1 DPP3 DRD1 ECD ECHS1 EDNRA EEF1D EGF EGFR EGLN2 EIF1 EIF1B EIF4A2 EIF4G2 EIF5A ENPP7 EPN1 ERCC1 ERP44 EVL EXO1 FANCA FAS FGD2 FGD6 FOS FOSL1 FOXH1 FOXO1 FOXO4 FOXP3 FPR2 FSHR FUT3 FYB1 GALNT5 GCLC GLP1R GMDS GPR176 GRB10 GRIN2A GTPBP4 HACD3 HEY2 HLA-DPB1 HNF4A HPRT1 HSPA9 HSPB7 HTR4 ID3 IGHMBP2 IL27 ILF2 INHBB INS INTS5 JAG2 JAK2 KCNG2 KCNH1 KCNJ3 KCNMB2 KCNQ2 KL KPNA6 LGALS7 LTA4H MAP4K2 MAT2B MAVS MED14 MED17 MFN2 MGAT4B MTOR MYH11 MYH7 MYH9 NAP1L4 NAPA NDC80 NFX1 NHLH2 NOCT OAZ3 PAIP2B PARP3 PCSK9 PDK2 PEX13 PEX7 PF4 PGLYRP2 PIGZ PIK3R1 PITPNM1 PKMYT1 PLCB2 PLCD1 PLCE1 PLK2 POLE PPP1R15A PPP5C PSMC5 PTCH2 PTGER4 PTHLH RAE1 RAG1 RNF11 RNF19A RTKN RTN1 RTN4RL2 RUNX1 SART1 SCEL SCLY SCRN1 SEMA4F SERP1 SFN SHISA5 SLC27A6 SMARCC1 SMG5 SNRPB2 SNRPD1 SPACA3 SPDYA SRGN SRSF11 SRSF12 SULT2B1 TAB2 TCEAL1 TGFB1 TIMM50 TLR3 TLR6 TNFSF13 TP53 TRAF2 TRAT1 TUSC3 UBE4B USH1C ZFYVE9
Column: pone.0123047.s004.xlsx-Table_S3_C5_BP_trt_5_-_trt_0-Unnamed_71
Caption: Romer Biological Process gene set analysis comparing 5 mg/kg morphine (trt5) to control (trt0).(XLSX)  Click here for additional data file

Genes (213): ADGRB1 APOE AQP1 ASAH2 BAK1 BBC3 BCL2L10 BCL6 BECN1 BIRC5 BNIP1 BNIPL BOK BRS3 C3AR1 C5AR1 CALR CAMK1 CAMK2A CAND1 CARD8 CARTPT CASP10 CASP14 CBLC CCL3 CCNH CCNT1 CCR1 CCR5 CCR8 CD209 CD274 CD28 CD34 CD3E CD48 CDC23 CDCA5 CDK17 CDKN2A CDKN2B CDKN2C CFHR1 CFLAR CHD3 CHMP1A CIRSR CLN6 CNBP CNTN4 COLQ CP CSGALNACT1 CSPG5 CTBP1 CUL4A CXCL2 CXCL6 CYP4F8 DAD1 DAZ2 DBP DDX11 DEAF1 DEK DERL2 DMC1 DPH1 DRD1 ECH1 EDEM1 EDNRA EGF EGFR EGR1 EIF1AX EIF2A EIF4A3 EIF4G3 EIF5A ELANE EPC1 ERCC4 ERGIC1 EXOC5 EZR FANCA FANCC FGD4 FOXK2 FOXO1 FOXP3 FPR2 FURIN FUT4 GABARAP GAMT GATA2 GCLC GCLM GHRL GLI1 GLP2R GNE GRB2 GRIA1 GRIN2B GRK1 HDAC5 HLA-DRB4 HNRNPAB HRAS HSPB1 HSPE1 HTR6 ID4 IFNLR1 IGF1R ILF3 INSR INTS6 IRF4 KAT5 KCNH1 KCNIP2 KCNJ4 KCNMB3 KCNQ3 KHDRBS3 KL KLF10 KPNB1 LMO4 MAP4K3 MCAT MCCC2 MED17 MED21 MIB2 MIPEP MYH6 MYL6 MYOZ1 NAPG NASP NEDD8 NEK2 NKX2-2 NKX2-5 OGA OR7C1 PDK3 PEX14 PGLYRP3 PGS1 PICK1 PIK3C2A PIK3R3 PLG PLK1 PLPP1 PMAIP1 PML PMS1 POLE2 POLR1G POP4 PPM1A PPP1R9B PRDX6 PRMT5 PSMD14 PTHLH RAB6C RANBP2 RASGRP4 RGS1 RNF144B RTN4 SART1 SDS SEC22A SERTAD2 SFTPD SGSM3 SHH SLC20A1 SMARCC2 SMG6 SNRPC SNRPD2 SPINK5 SPRED1 SRSF12 SRSF5 ST8SIA2 TAF1 TBK1 TCF25 TFCP2L1 TGFB2 TLR1 TLR4 TNFRSF1A TPD52L1 TPTE TRAF2 TRAF6 TRIP6 UBR3 UHMK1 UTF1
Column: pone.0123047.s004.xlsx-Table_S3_C5_BP_trt_5_-_trt_0-Unnamed_72
Caption: Romer Biological Process gene set analysis comparing 5 mg/kg morphine (trt5) to control (trt0).(XLSX)  Click here for additional data file

Genes (208): APOF AQP2 B3GNT5 BAIAP2 BAX BCL10 BCL2L2 BCLAF1 BFAR BMI1 BNIP2 BOK BRAF BUD31 C4BPB CALCA CAMK2A CAMKK2 CARD14 CASP10 CASP3 CASQ2 CCDC88A CCNT2 CCP110 CCR2 CCR6 CCR9 CD276 CD37 CD3D CD5L CD74 CDC37 CDC40 CDK10 CDK2AP1 CDK5R1 CDKN2C CDKN2D CDT1 CEACAM6 CHD4 CHEK2 CHST4 CITED1 CITED2 CLRN1 COL13A1 CORT CPT1A CSGALNACT2 CTF1 CUL5 CXCL12 CXCL5 CXCL9 CYP7B1 DAPK1 DAZAP1 DDAH2 DDIT3 DEK DLG1 DNAJC1 DNMT1 DOP1A DPM1 ECHS1 EDNRA EGFR EHF EIF1B EIF2AK3 EIF4B EIF4H ELF1 ELP1 ENDOU ENTPD4 EPGN ERCC1 ERCC3 EREG ERGIC2 F2RL1 FAM3B FANCC FANCG FASTKD4 FGD1 FGD5 FOXN1 FRK FUT5 GATM GCLC GCNT2 GDNF GGA1 GHRL GHSR GLP2R GNA15 GNPDA1 GRB7 GRIA2 GRM1 GRM8 HDAC8 HNRNPUL1 HSPH1 HTATIP2 HTR7 IFNL1 IL10 ILF3 INHBA INTS7 ISL1 KCNH2 KCNJ5 KCNMB4 KCNQ4 KLF4 KRT7 LDLR LECT2 LEFTY2 LGTN LIG1 MAP4K5 ME3 MED21 MED6 MGP MIER1 MOGS MSRA MXI1 MYH7 MYL6B NBN NCK1 NEK6 NLGN1 NMUR2 NPLOC4 NR0B1 PARN PDK4 PEX16 PGLYRP4 PI4K2A PIK3R1 PLPP1 PML PMS2 PNKP POLE3 POU4F1 PPP2R3B PPP5C PRKD3 PRLR PRPF31 PTEN PTPA PYGB RAC1 RAD17 RBP2 RERE RGS1 RNF217 RPS19 RTN4RL1 SCIN SEC22B SERTAD3 SIAH1 SIRPG SLC25A15 SLC35B2 SMARCD1 SMC1A SMG7 SNRPD1 SNW1 SOS1 SPRED2 SPRR1A SRSF2 SRSF6 ST8SIA3 TFG TGFB1 TGIF1 TLR1 TLR3 TLR6 TRAF6 TRAT1 TRIB1 TSPO UBR5 WASF2 ZBTB38
Column: pone.0123047.s004.xlsx-Table_S3_C5_BP_trt_5_-_trt_0-Unnamed_73
Caption: Romer Biological Process gene set analysis comparing 5 mg/kg morphine (trt5) to control (trt0).(XLSX)  Click here for additional data file

Genes (208): APPBP2 AQP4 B4GALNT1 BAX BBC3 BCL2 BCL3 BID BMP4 BNIP3 BRAF BRCA1 C3AR1 C5 CALCR CALR CAMK2B CAMKK2 CARD11 CARM1 CASP3 CASP4 CASR CBLN1 CCKBR CCR2 CCR3 CCR7 CD24 CD28 CD3E CD74 CD81 CDC23 CDCA5 CDK11A CDK13 CDK9 CDKN2D CDKN3 CEBPG CGA CHMP1A CHRM1 CHRNA7 CHUK CITED2 CKS1B COL18A1 CP CPLX1 CPT1B CTNS CTPS1 CXCL13 CXCL6 CXCR2 DAPK2 DARS1 DAZL DBF4 DEK DFFA DLGAP5 DNMT1 DOP1B DPH3 DPM2 DR1 E2F1 EDEM1 EIF2A EIF2AK4 EIF2B5 EIF4G2 EIF5 ELF4 EPGN ERAP1 ERBB2 ERC1 ERCC1 ERCC4 ERGIC3 ERN2 ERP29 F2RL1 FAM3D FANCG FEN1 FGD2 FGD6 FOXO1 FTH1 FUT8 GCH1 GCSH GDNF GHRL GHSR GLI3 GNAI2 GNPDA1 GNS GRIK1 GRM2 GSN GUCA1A GUCA1B HCLS1 HELLS HPGD HTT IER3 IFI44 IL1RAP IL4 ING4 INTS8 IRF4 KCNH3 KCNJ6 KCNN1 KCNS1 KLK5 LDLRAP1 LEP LHCGR LIG3 LMAN2L LTB MAPK10 MATN3 MED6 MIF MPDU1 MPZL2 MRTFB MTHFR MUL1 MYH9 MYO6 MYOD1 NCAPH NCK2 NLRC4 NNAT NOLC1 NR0B2 NTHL1 PEX19 PFKFB1 PI4KA PICK1 PIP5K1A PLPP3 POLA1 POLG2 POU6F2 PPP5C PPP6R3 PRDX4 PRLR PTK2B RALBP1 RAN RASSF1 RNASE2 RPAIN RPS14 RTN4RL2 RUNX1 S100A7 SEC22C SELENOS SERINC1 SGMS1 SIT1 SLC3A1 SLC44A2 SLIT1 SMARCE1 SMC3 SNRK SNRPD2 SPOP SPRR1B SRSF4 SRSF9 SSH1 ST8SIA4 TARBP2 TAX1BP3 THY1 TICAM1 TIMELESS TLR3 TLR4 TLR7 TRAT1 TRIB2 TRIM27 UBE2N UFD1 UGT1A1 UHMK1 WASF2 ZMIZ2
Column: pone.0123047.s004.xlsx-Table_S3_C5_BP_trt_5_-_trt_0-Unnamed_74
Caption: Romer Biological Process gene set analysis comparing 5 mg/kg morphine (trt5) to control (trt0).(XLSX)  Click here for additional data file

Genes (203): AQP1 AQP5 B4GALT4 BABAM2 BCL10 BCL2A1 BCL6 BIK BMP6 BNIP3L BRCA1 C4BPB CALCRL CAMK2A CAMK4 CAPG CARM1 CARTPT CASP4 CASP6 CBL CBY1 CCKBR CCND1 CCR4 CCR8 CD24 CD33 CD4 CD52 CD81 CD83 CDC37 CDC42 CDH1 CDH13 CDK11B CDK2 CDKL1 CENPF CGREF1 CHRM2 CHUK CIAO1 CIDEA CIITA CKS2 CLOCK COL4A2 CPNE6 CROT CXCL1 CXCL12 CXCL8 CXCL9 CXCR3 CXCR4 CYP11A1 DAPK3 DCT DCTN2 DDX25 DHCR24 DNMT1 DPM3 DR1 DRAP1 DRC4 DUSP16 E2F1 EGF EGLN2 EIF2AK3 EIF2B1 EIF4G3 EIF5A ELK1 ERBB2 ERCC2 EREG EXOC5 F2 FEN1 FGD4 FKBP1A FOSB FOXC2 FOXO3 FOXP3 FTH1 FTL FUT9 GCHFR GGT1 GHRL GLMN GLO1 GNAI3 GPR68 GRIK2 GRM3 GSK3B GUCA1C GUCY2C HACD3 HCFC1 HEXIM1 HOXC10 HS3ST5 IFI6 IFNA17 IL17F IL2RB IL7 ILF2 INTS9 IRAG2 IRF2 KAT6A KCNH4 KCNK1 KCNN3 KCNS3 KLK7 LAMTOR5 LEPR LIG4 LPAR3 LRP1B MAPK8 MAST2 MEPE MLYCD MMS19 MRTFB MYD88 MYL6 MYOZ1 NAGPA NCAM2 NCSTN NDC80 NEBL NFS1 NLRP12 NPAS1 NPM2 NR6A1 PABPC4 PEX26 PFKL PI4KB PITPNM3 PNKP PNMA1 POLD1 POT1 PPT1 PRKRA PRMT5 PROK2 PRSS3 PTPRG RAB3GAP1 RASGRP1 RCC1 RHOB RNASE3 RPS3A S100B SART1 SCEL SERINC2 SIAH2 SLA2 SLC6A14 SLIT2 SMAD3 SNAP23 SNRPD3 SOCS5 SQSTM1 SRPK1 SRSF5 SSH2 STS STT3A SUPT16H THY1 TICAM2 TIPIN TLR4 TLR6 TLR8 TRIB3 TSC1 TWIST1 TXNL4A UBE2N UGT2B11 UHRF2 YRDC ZAP70
Column: pone.0123047.s004.xlsx-Table_S3_C5_BP_trt_5_-_trt_0-Unnamed_75
Caption: Romer Biological Process gene set analysis comparing 5 mg/kg morphine (trt5) to control (trt0).(XLSX)  Click here for additional data file

Genes (206): AQP2 AQP6 BAAT BABAM2 BCL2L1 BCLAF1 BDNF BIRC2 BIRC3 BMP7 BOC BTG1 C5AR1 CALM3 CAMKK2 CARD11 CASP6 CASP8AP2 CBFB CBLC CCL11 CCL2 CCND2 CCR5 CCR9 CD24 CD3E CD4 CD40LG CD55 CD84 CDC42BPA CDCA5 CDK2AP1 CDK4 CDK7 CDKL5 CDO1 CENPE CGRRF1 CHD1 CHRM3 CHRNA1 CIDEB CIRSR CLCF1 CMKLR1 CNBP COL4A3 CRH CUL1 CXCL13 CXCR2 CXCR4 CYBB CYFIP1 CYP11A1 CYP11B2 DCLK1 DCTN3 DDAH1 DEAF1 DR1 DRAP1 DTX1 DYNC1I1 DYRK1B DYRK2 EGF EGFR EIF2AK4 EIF2B2 EIF4H ELANE ELL3 ENTPD4 EPGN ERCC3 EREG ERN1 ERN2 F2R FBXL2 FCGR1A FGD5 FLNA FOS FOXD3 FOXN3 FST FTL FXN G6PD GBF1 GCLC GGT5 GHRL GLO1 GNAQ GPX1 GRIK4 GRM4 GSK3B GUCY2D GUSB HACD3 HBS1L HDAC4 HEXIM2 HMGB1 HMGCR HS3ST6 HTR1A IFNA4 IGF1R IL18 ILF3 INHA INSR IRF7 ITGB2 IVNS1ABP KAT6B KCNIP2 KCNK17 KCNN4 KCNV1 KLK8 LOXL1 LRP1B LTB4R2 LTBP2 MAP2K6 MAP3K20 MAPK8IP1 MEA1 METAP1 MGP MMS19 MNAT1 MSMO1 MYL6B NCKIPSD NDFIP1 NECAB3 NF1 NF2 NLRP2 NPAS2 NPM2 NRIP1 NUMA1 OAZ1 PEX3 PFKM PIGA PLA1A PLPP1 POLA1 PPM1D PRIM1 PRKN PTEN PTPRC PTPRJ RAB3GAP2 RACGAP1 RAD17 RASGRP4 REL RINT1 RNASE6 RPRM RRP9 SCIN SEMA3B SERINC5 SLC6A6 SMAD4 SMARCA1 SMG1 SMURF1 SNAP23 SNAP29 SNRPF SOCS5 SPI1 SRPK2 SRSF6 STT3B SUPT4H1 TAB2 TGFB1 TGFB2 TLR6 TLR7 TLR9 TNFSF13 TNNT2 TPD52L1 UGT2B15 USE1 USP39 VHL ZAP70 ZFYVE16
Column: pone.0123047.s004.xlsx-Table_S3_C5_BP_trt_5_-_trt_0-Unnamed_76
Caption: Romer Biological Process gene set analysis comparing 5 mg/kg morphine (trt5) to control (trt0).(XLSX)  Click here for additional data file

Genes (197): ANOS1 AQP3 AQP7 BCL2L10 BCO2 BCOR BIRC5 BLNK BMPR1B BOK BTG1 BTK CACNA1A CALY CAND1 CAPG CARD14 CASP8AP2 CASP9 CBY1 CCDC88A CCL13 CCM2 CCND3 CCR6 CD40LG CD47 CD81 CD9 CDC42BPB CDH1 CDK4 CDK6 CDK9 CEBPG CENPF CERT1 CETP CHD2 CHEK1 CHRM4 CHRNA10 CHST4 CIDEC CITED1 CNIH1 COL5A3 COMMD7 CRX CUL2 CXCR3 CYP11B2 CYP27B1 CYP46A1 CYP4F11 CYSLTR1 DDAH2 DDX11 DEDD DMPK DRAP1 DTX1 E2F1 EBI3 EEA1 EIF2B1 EIF2B3 EIF5 EIF5A ELF1 EPAS1 EPGN ERC1 ERCC1 ERCC4 EREG ERN1 FADD FAF1 FBXL4 FCN1 FGD6 FGF2 FOSB FOXL2 FOXN3 FRZB FXN GAA GABPB2 GADD45A GALR2 GCK GCLM GLCE GLMN GNAS GPX1 GRIN2A GRM5 GSK3B GUCY2F GYG2 HDAC5 HMGB1 HOMER3 HPGD HTT ICOSLG IFNA7 IL1A IL7 INHBA IRAK1 IRF8 KAT8 KCNJ1 KCNK3 KCNQ1 KHDRBS1 KRT1 LRP2 MAPK12 MAPK8IP2 MC1R MCHR1 MCM3AP MNAT1 MORC1 MRPL12 MSX2 MTHFD2 MTIF2 MYO1E NDFIP2 NF1 NF2 NGLY1 NINJ2 NLRP3 NNT NOTCH1 NPTX1 NSD1 NUSAP1 OAZ2 PCNP PEX6 PGD PIGB PLA2G2D PLPP3 POLD1 PRIM2 PTPRT RALBP1 RAN RASL10A RELA RIDA RNASEH1 RND1 RSAD2 RTN4 RUNX3 S1PR2 SCAF11 SEMA4F SGMS1 SLC7A2 SMC1A SMG5 SNAP29 SNRK SNRPG SOD1 SORBS3 SPACA3 SPINK5 SPON2 SRSF1 SRSF7 SUV39H2 TBK1 TGM3 THTPA TLR7 TLR8 TM4SF4 TMED4 TNFRSF8 TP53 TPD52 UGT2B17 USH1C USP33 VPS72
Column: pone.0123047.s004.xlsx-Table_S3_C5_BP_trt_5_-_trt_0-Unnamed_77
Caption: Romer Biological Process gene set analysis comparing 5 mg/kg morphine (trt5) to control (trt0).(XLSX)  Click here for additional data file

Genes (200): AQP4 AQP8 BCL2L2 BCL3 BDH2 BECN1 BIRC6 BMI1 BMP1 BNC1 BRAF BTK CACNA1C CAP1 CARD11 CARD14 CARM1 CASP9 CBX4 CCDC88C CCL20 CCNE2 CCNH CCR7 CCRL2 CD1D CD47 CD7 CDC25A CDC42BPG CDH13 CDH23 CDK5R1 CDK7 CDO1 CDX2 CEP57 CERS1 CHD3 CHRM1 CHRM5 CHRNA1 CHRNA4 CHST5 CITED2 CNR2 COL4A3 COL9A1 CRABP2 CRYAA CSK CUL3 CXCL8 CXCR4 CYP19A1 CYP39A1 DCBLD2 DCLK1 DDO DEK DLGAP5 DRD1 DUX1 DYRK1A DYRK1B E2F6 EEF1A1 EIF2B2 EIF2B4 EIF5A ELF4 EPC1 ERCC2 ERCC3 ERCC5 EREG ESPL1 ETF1 F2 FAF1 FBXL6 FCN2 FLNA FOXD3 FOXP3 FPR1 GAD1 GADD45A GADD45G GALR2 GATA1 GCM2 GCNT2 GHRH GIT1 GLDC GML GPR3 GRIN2B GRM7 GSK3B GSTP1 GYS2 HDAC7 HIPK2 HPS4 HS3ST5 HSPB1 IDO1 IFNAR1 IGF1 IL2 IMPG1 IRF4 JAZF1 KCNB2 KCNJ10 KCNK4 KCNQ2 KDM5A KHSRP KIFAP3 KRT10 LECT2 LRP3 MAPK8IP3 MC2R MCM7 MDFI ME3 MOV10L1 MRPL12 MTIF3 MYO6 NEK6 NF1 NFKBIE NLGN1 NMUR1 NOX1 NPC1 NRDC NUAK2 NUSAP1 OGT ORC2 OTUB2 OTX2 PAM PEX7 PFKFB1 PGLS PIGC PLA2G2E POLE PRKACG PRKCG PXN RASSF1 RCC1 REV1 RGN RHOA RIDA RNASEH2A ROBO1 S100A12 S100A2 SDAD1 SERINC1 SERPINF1 SESN1 SGMS2 SLC7A4 SMC3 SMG6 SNAPIN SNRPN SOCS5 SPHK1 SPINK5 SPRR1A SRSF10 SRSF9 STMN1 SYCP3 TFG TGFB2 TGM5 TIMM50 TLR8 TLR9 TM4SF5 TMEM101 TNK2 TRIB3 UGT2B4 VCP ZAP70 ZBTB32
Column: pone.0123047.s004.xlsx-Table_S3_C5_BP_trt_5_-_trt_0-Unnamed_78
Caption: Romer Biological Process gene set analysis comparing 5 mg/kg morphine (trt5) to control (trt0).(XLSX)  Click here for additional data file

Genes (201): AQP5 AQP9 BCL3 BFAR BID BLNK BMP10 BMP4 BMP6 BNIP1 BRCA1 CADM1 CALCA CAP2 CARD14 CARM1 CBX4 CBY1 CCL11 CCL2 CCL21 CCNG1 CCNK CCR8 CD1D CD24 CD3D CD70 CD74 CDC25C CDC42EP2 CDK5R2 CDKN2A CDS1 CEBPA CEBPB CENPE CERS5 CHD4 CHRNA10 CHRNA5 CHRNA7 CHUK CIDEA CLOCK CNR1 COLEC12 COMP CRADD CREB5 CRYBA1 CSNK1A1 CUL4A CYP2J2 CYP7B1 CYSLTR1 DCX DEFA1 DEGS1 DERL1 DMC1 DYRK1B E2F1 EDF1 EDNRA EEF2K EIF2B3 EIF2B5 ELANE ELF3 ELK1 ERCC2 ERCC3 EREG ERGIC1 ERN2 ERP29 ESPL1 F2R FASLG FBXO2 FLNB FOLR1 FOXN3 FOXP3 FST GAD2 GADD45A GADD45G GATA3 GCM2 GCSH GFI1 GHRL GIT2 GLS2 GNRH1 GRK5 GRM1 GSTP1 HAP1 HAS1 HDAC9 HPGD HS3ST6 HSBP1 HSPB1 ICMT IFI44 IFNAR2 IGF1R IGF2BP2 IL2RB IMPG2 ITGA2 KAT6A KCNE1 KCNJ11 KCNK5 KCNQ3 KIN KPNA3 KRT13 LAMTOR5 LRP8 LTB4R2 MAML1 MAPK9 MC3R MFN2 MLH1 MST1R MTRF1 MTRR MYO6 MYO9B NAA15 NFAM1 NFKBIL1 NMUR2 NPR3 NPTN NR1H4 P4HB PA2G4 PACSIN2 PAM PBRM1 PFKL PIGF PLA2G3 PMM2 POFUT1 POLE2 POU6F1 PPIH PRKAG1 PRKN PTMS RAPGEF1 RGS19 RHO RHOC RINT1 RNASET2 ROBO2 S100A7 S100P S1PR4 SCN10A SERINC2 SF1 SHH SLC7A5 SMAD3 SMC4 SMG1 SMG7 SNCAIP SNW1 SPI1 SPINK5 SPRR1B SRSF11 STX5 TAF6L TBX1 TGFB1 TGFB2 THY1 TICAM1 TLR9 TMEM9B TNFRSF8 TNIP1 TPP1 TPTE TRA2A UGCG WWOX ZEB1
Column: pone.0123047.s004.xlsx-Table_S3_C5_BP_trt_5_-_trt_0-Unnamed_79
Caption: Romer Biological Process gene set analysis comparing 5 mg/kg morphine (trt5) to control (trt0).(XLSX)  Click here for additional data file

Genes (200): AGO1 AQP6 AR BABAM2 BCL6 BIK BIRC3 BMF BMP2 BMP6 BNIP3 BRCA1 CADM1 CALCB CALR CARM1 CASR CBL CCDC88A CCL2 CCL22 CCNK CCNT1 CCR9 CD2 CD36 CD4 CD74 CD79A CDC37 CDC42EP5 CDH13 CDK5RAP1 CEBPB CEBPG CEL CENPF CHM CHMP1A CHRNA6 CHRNA7 CKLF CLCF1 CLCN3 CNBP CNR2 CORIN CREBBP CRHR1 CRTAM CRYBA4 CSNK1D CUL5 CYP39A1 DARS1 DCSTAMP DDIT3 DEFB1 DMC1 DYRK2 E2F2 E2F6 ECH1 EHF EIF1 EIF2B4 ELL3 ENTPD1 ERCC3 ERCC4 EREG ERGIC2 ESS2 F2 F2RL1 FAH FBXO22 FBXO5 FCMR FGF13 FGF2 FOXO4 FOXP3 FSCN1 FURIN FXN FYB1 GADD45B GALK1 GATAD2A GCK GFI1B GGT1 GHRL GHSR GJA1 GLP1R GLUD1 GPNMB GRM2 HCRT HDAC1 HK1 HRH1 HSD17B3 ID1 IFNA17 IFNGR1 IGF1R IL10 IL11 IL3 INS IQCB1 IRAK3 ITGAX KAT6B KCNE5 KCNJ12 KCNK6 KCNQ4 KRT14 LAMC1 LAMTOR5 LSM1 M6PR MAML2 MAP2K1 MAPKAPK2 MC4R MIPEP MMS19 MYOZ1 NAA15 NAA16 NCF4 NDUFA13 NLGN1 NOD1 NOD2 OSTF1 OXSM PAH PAWR PAX6 PCBP4 PDPK1 PFKM PIGG PKD1 PLA2G4B POLG POMGNT1 PPARD PPP1R10 PRM1 PURA REPS2 RHOA RHOH RNF11 RP1 RTN1 SAA1 SCN11A SERINC5 SF3A1 SFN SGCA SIAH1 SLC11A1 SLC7A6 SMC1A SMPD2 SMURF1 SPINK5 SRPK1 SRSF12 STEAP2 STK11 STRADA STS SUN2 TENT4A TESMIN TGFB1 THY1 TICAM2 TLK1 TNFRSF10B TNFRSF8 TNK2 TPPP TRA2B TRAK1 TRAPPC4 WAS YWHAH ZBTB14 ZNRD2
Column: pone.0123047.s004.xlsx-Table_S3_C5_BP_trt_5_-_trt_0-Unnamed_80
Caption: Romer Biological Process gene set analysis comparing 5 mg/kg morphine (trt5) to control (trt0).(XLSX)  Click here for additional data file

Genes (195): AQP7 ARAP3 BCLAF1 BIRC2 BIRC5 BMP2 BMP4 BMP7 BNIP3L BTG1 BTN2A1 CALR CARD8 CBL CBLC CBY1 CCDC88C CCL23 CCND1 CCNT1 CCNT2 CD2 CD24 CD27 CD40 CD79A CD79B CDC6 CDCA5 CDK5RAP3 CDKN2B CEBPD CELF2 CENPF CEP57 CERT1 CFHR1 CHPT1 CHRNB1 CIAO1 CLDN16 CLEC4M COPS2 CORT CPM CREBZF CRTAM CRYBB1 CSNK1E CUL1 CYP3A5 DAZ1 DDB1 DEFB4A DLG4 DMRT1 DRD1 DYRK3 E2F1 E2F3 ECHS1 EDF1 EID1 EIF1AX EIF2B5 EIF2S3 EPAS1 ERCC5 ERCC6 EREG ERGIC3 ETF1 F2R FAS FBXL4 FBXO3 FGF2 FOXC1 FOXL2 FSCN2 FST FTH1 FYRD1 GABARAP GADD45G GALNT5 GATA2 GATAD2A GCLC GFI1 GGT5 GHRL GLI1 GLMN GLP1R GLUD2 GNA15 GRM3 GTPBP4 HCRTR1 HDAC1 HDAC3 HPSE HTATSF1 ID2 IFNA2 IFNA4 IFNGR2 IGF2 IL12B IPO5 KAT8 KATNB1 KCNE1 KCNE2 KCNJ15 KCNK7 KCNS1 KRT15 LAMB1 LIN7A LSM3 MAL MAML3 MAPK1 MBIP MC5R MCL1 MNAT1 MXI1 MYCBPAP NAA16 NCK1 NCOA6 NDOR1 NECAB3 NLRP12 NOD2 NRBP1 PAPSS1 PBRM1 PBX1 PDS5B PEPD PEX14 PFKFB1 PGD PIGH PKHD1 PLA2G1B PLA2G4C POLH POMT1 PPARGC1A PRM2 PTTG1IP RAD17 RHOB RIPK1 RNF144B ROR1 RPAIN RTN4 SCG2 SCN1B SF3A2 SGCB SHC1 SLC7A7 SLIT1 SMAD3 SMC3 SMPD3 SMURF2 SPACA3 SRPK2 SRSF2 STRADB STX16 STX2 SUGT1 TGFB2 TLK2 TLR4 TLR6 TMED10 TNFRSF1A TPD52 TPP1 TRAF2 TSPAN7 TXNL4A UBB UBE2D1 ZMYND11
Column: pone.0123047.s004.xlsx-Table_S3_C5_BP_trt_5_-_trt_0-Unnamed_81
Caption: Romer Biological Process gene set analysis comparing 5 mg/kg morphine (trt5) to control (trt0).(XLSX)  Click here for additional data file

Genes (198): AGO1 AQP8 ARCN1 BCOR BIRC6 BLK BMP4 BMPR1B BOC BTK BTN3A1 CAPG CARD8 CASP10 CBLC CCDC88A CCL24 CCND1 CCND2 CCNT2 CD27 CD28 CD40LG CD52 CD81 CD83 CDC42 CDK5R1 CDK6 CDKN2A CDKN2D CEBPG CFP CHD1 CHGA CHRNB3 CHST11 CIDEA CIRSR CLEC11A CLN3 COG2 COPS5 CRB1 CREBBP CREG1 CRHR1 CRYBB2 CSNK1G2 CST7 CUL2 CYP46A1 DAZL DCSTAMP DHRS2 DLG4 DLX2 DMRT2 E2F6 ECI2 EDNRA EGF EGFR EHF EIF1B EIF3A ELAVL2 EPC1 EREG ERN2 ERP29 F10 FAF1 FASTKD4 FBXO22 FBXO6 FGFR1 FOXN3 FOXO1 FPR1 FTL FURIN FYRD1 GALNT7 GAP43 GBF1 GCK GFI1B GGA1 GHRL GHSR GLA GLI2 GNA15 GNE GNG4 GOSR1 GRM4 HCRTR2 HDAC3 HFE HGS HIPK3 HS3ST3B1 ID3 IDE IFNA7 IFNK IL10RB IL12RB1 IL17F KCNG2 KCNJ2 KCNMB1 KCNQ1 KCNS3 KDELR1 KDM5A KDM5B KLK8 KRT16 LHX1 LLGL1 LSM4 MAP2K3 MAPK14 MCHR1 MDFI MFN2 MPG MPO MYH9 NCBP1 NCK2 NDUFS1 NLRP12 NLRP14 NLRP3 NOCT NOTCH2 NOTCH4 OPTN PAPSS2 PBX3 PDS5B PGLS PHF12 PIGK PIM2 PLA2G15 PLA2G5 PLEK2 PLOD1 POLI PROK2 PSEN1 PTEN RAD50 RANBP2 RHOD RIPK2 RNF217 RPS6KA5 RTN4RL1 SAG SCN2A SEMA3B SF3A3 SGCD SLC7A8 SLIT2 SMC4 SMPD4 SOD1 SPN SQSTM1 SRRM1 SRSF4 STAT1 STX18 TARDBP TBX1 TFAP2A TGFB1 TMED4 TMSB4Y TNFSF10 TNFSF13 TNN TNP1 TPPP TRAF6 TSPAN8 UBE2N UNC5C USP39 ZAP70 ZNF136
Column: pone.0123047.s004.xlsx-Table_S3_C5_BP_trt_5_-_trt_0-Unnamed_82
Caption: Romer Biological Process gene set analysis comparing 5 mg/kg morphine (trt5) to control (trt0).(XLSX)  Click here for additional data file

Genes (191): AQP9 ARF6 BECN1 BLNK BMP10 BMP7 BMX BNC1 BOK BTNL3 CAPRIN2 CASP10 CASP2 CBY1 CCDC88C CCL26 CCND2 CCND3 CCR2 CD28 CD38 CD55 CD59 CD86 CDH13 CDK5R2 CDK7 CEBPZ CECR2 CES1 CHD2 CHM CHRNA7 CHRNB4 CHST12 CITED1 CKLF CLN5 CNOT8 COG3 CRABP2 CREM CRHR2 CRX CRYBB3 CSK CSNK2A1 CTLA4 CUL3 CYP4A11 DCT DIRAS3 DLX5 DNAH9 DOCK2 ECD EGLN2 EID1 EIF2A EIF2AK1 EIF2S3 EIF3B ELF1 EPGN ERCC2 ESRRG EXOC5 F11R FAAH FAF1 FBXO7 FGFR3 FLNA FOXO4 FOXP3 FXN GADD45B GALT GATAD2A GCLC GGN GHRL GHSR GLCE GLIS1 GLMN GML GMNN GNG7 GNPDA1 GOLGA4 GOSR2 GRM5 HFE HIPK3 HMGB1 HOMER1 HPX HS3ST5 ID4 IDO1 IFITM1 IFNAR1 IFNW1 IL12RB2 IL13 IL27 INHBA KCNH2 KCNJ3 KCNMB2 KCNQ4 KCNV1 KDELR2 KHDRBS1 KRT17 LATS1 LHX3 LPXN LSM5 MAML1 MDFIC MRC1 MRE11 MTNR1A MYO18A MYO6 NCOA6 NDUFS4 NEBL NECTIN1 NME5 NOP58 NOVA1 NPAS2 NUP62 PAIP2 PAX1 PBX4 PDIA4 PHB1 PHF21A PIGO PIN1 PLA2G6 PNPLA8 POLL POLR1G POP1 PREX1 PRG3 PSEN2 PTCH2 RAD51 RERE RHOG RPL17 RTN4RL2 SCARA3 SCARB1 SCN2B SELENOS SEMA4F SFSWAP SGCE SHC1 SLC7A9 SMARCA1 SRSF1 SRSF5 STAB1 STRADA STUB1 STX7 TGFA TGFB1 TGFB2 THY1 TMEM101 TNF TP53 TPD52 TPPP TRADD TSSK6 TUSC3 UBE2D1 VWC2 ZBTB16 ZNF148 ZNRD2
Column: pone.0123047.s004.xlsx-Table_S3_C5_BP_trt_5_-_trt_0-Unnamed_83
Caption: Romer Biological Process gene set analysis comparing 5 mg/kg morphine (trt5) to control (trt0).(XLSX)  Click here for additional data file

Genes (195): AR ARFGEF1 BFAR BMP2 BNC1 BNIP1 BNIP3 BOLL CADM1 CARTPT CASP2 CASP3 CCL11 CCL3 CCND1 CCND3 CCNT1 CD24 CD38 CD3G CD74 CD96 CDC123 CDH23 CDK5R1 CDK5RAP1 CDK7 CDKN1A CELF1 CENPE CHD3 CHIA CHML CHRNE CHST13 CHST2 CITED2 CLEC4M CLN6 COG7 COL18A1 CREB5 CRK CRYGA CSNK1A1 CST6 CTBP1 CTSC CUL4A CX3CR1 CXCL8 CYP4F2 DDAH2 DLG1 DLX6 DNAJB13 DRD3 EID1 EIF2AK1 EIF2AK3 EIF3A EIF3C ELAVL2 ELF2 ERCC3 EREG ERP44 F12 F2 FADS1 FAH FBXW2 FKBP1A FOXD3 FOXL2 FOXP3 FURIN GADD45G GALR2 GAPDHS GCK GCLC GFI1 GFI1B GLDC GLI3 GLIS3 GML GNG3 GNS GOLGA5 GOLT1B GRHPR GRM7 GSN GSPT1 GTF2H1 HMGB1 HPRT1 HPX HRK HS6ST1 IFNAR2 IFNL1 IGFBP6 IL10 IL15 IL17C ILF3 INSR KCNIP2 KCNJ4 KCNMB3 KIF13B KIFC3 KLF10 KNG1 KRT2 LDLRAP1 LSM6 LSR MALT1 MAML2 MED1 MINK1 MSH2 MSR1 MTNR1B NAGPA NAIP NECTIN2 NF1 NMUR1 NNT NOTCH4 NPM1 NPM2 NPY2R NRIP1 PAIP2B PCDH18 PIF1 PIGS PKDREJ PKMYT1 PLAA PLEKHG5 POLQ POSTN POU4F2 PPARA PPP1R8 PRKG1 PSENEN PTS PTTG1 RAD9A ROCK1 RPAIN S100B SCN4A SECTM1 SERPINB13 SFTPD SGCG SHC3 SIAH1 SLC25A10 SLU7 SMS SPON2 SRSF10 SRSF6 STAB2 STRADB SUGT1 SYN3 SYVN1 TGFB1 TGFB2 TGM3 TMEM9B TNF TNFSF14 TNFSF15 TP53 TRAF3IP2 TSC1 TSPYL2 UBE2N VWF YWHAG ZAP70 ZNF157 ZNF675
Column: pone.0123047.s004.xlsx-Table_S3_C5_BP_trt_5_-_trt_0-Unnamed_84
Caption: Romer Biological Process gene set analysis comparing 5 mg/kg morphine (trt5) to control (trt0).(XLSX)  Click here for additional data file

Genes (194): ARAP3 ARFGEF2 BIRC3 BMP4 BNIP2 BNIP3 BOC BPTF BRCA1 CALCA CASP3 CASP4 CASR CCKAR CCL2 CCL3L3 CCND2 CCNH CD37 CD3G CD4 CD40LG CD81 CDC14A CDH13 CDK5RAP3 CDK6 CDK9 CDKN1B CENPH CHD1 CHD4 CHMP1A CHRM2 CHST15 CHST4 CLEC1A CLOCK COG2 COL4A3 COPB1 CP CREBBP CRTC1 CRYGD CSNK1D CTSG CUL5 CUL7 CXCL1 CYP4F3 DAPK1 DCSTAMP DDX25 DMBX1 DNAJC19 DYNLRB1 EGF EIF2AK3 EIF2AK4 EIF3B EIF3D ELF1 ELF4 ERCC6 ESPL1 F13A1 F2R F2RL1 FADS2 FBXL4 FLNA FOXE1 FURIN FYB1 FZR1 GAP43 GBA2 GCLC GCM2 GDNF GFI1B GHRL GLMN GLS2 GOSR1 GOT1 GPHRA GPS1 GRM4 GRM8 GSC2 GSTM3 GTF2H4 GTPBP4 HAP1 HOOK3 HRH3 HRK HSP90B1 HSPA2 HYAL4 IFNGR1 IGFBP7 IL12A IL18 IL18RAP IL4 ING4 INSL4 IRS1 KCNJ12 KCNJ5 KCNMB4 KLF11 KLHL2 KNG1 KRT12 KRT31 LCK LIMA1 LUC7L3 LY6H MAML3 MAP3K11 MED12 MSH3 MYO6 NCKIPSD NDUFS4 NECTIN3 NF1 NF2 NFKB1 NMUR2 NOX4 NPAS2 NR6A1 NSD1 NUP205 PCP4 PF4 PIGT PLCB2 PLK1 PLK2 POT1 PPARD PPT1 PPY PRDX1 PRG3 PRKCG PYCR1 RAC1 RACGAP1 RBMS1 ROPN1B RPL11 RPN1 SCN4B SEMA3B SHH SHISA5 SIAH2 SIK2 SIRT2 SLC35A2 SMC1A SNRPD1 SRSF11 SRSF7 SYT1 TAB1 TARBP2 TARDBP TGFB2 TGM5 TKTL1 TNFAIP3 TNFSF14 TNNT2 TNPO1 TP53BP2 TPX2 TRAF5 TTK TYR UBB VCX WBP2NL YWHAH ZBTB16 ZNF174
Column: pone.0123047.s004.xlsx-Table_S3_C5_BP_trt_5_-_trt_0-Unnamed_85
Caption: Romer Biological Process gene set analysis comparing 5 mg/kg morphine (trt5) to control (trt0).(XLSX)  Click here for additional data file

Genes (190): ARCN1 ARFIP1 BIRC5 BMP7 BNIP3 BNIP3L BPNT1 BRCA1 BRSK1 CALR CASP4 CASP6 CAV1 CCKBR CCL4 CCND1 CCND3 CD24 CD40LG CD70 CD80 CD81 CDC16 CDC42 CDK7 CDKN1A CDKN1C CDKN2A CDS1 CDSN CEBPG CHD2 CHMP1A CHRNA1 CHRNA4 CHST3 CLEC1B CNBP CNP COG3 COPB2 CPAP CREG1 CRYM CSF1 CSNK1E CTSS CXCL12 CYFIP1 CYP4F8 DAP DAPK2 DEFB103A DNALI1 DNER EIF2AK4 EIF3C EIF3E EIF4G2 ELF2 ELK1 EPHA5 EREG F13B FAF1 FAH FBXO22 FBXO5 FGF2 FOXF1 FPR1 FTH1 FZR1 GAA GABARAP GBA3 GFI1B GHRHR GHRL GHSR GLUD1 GML GOSR2 GOT2 GPS2 GRK1 GSK3B GTF2H1 GTPBP4 GUCA1B HCLS1 HCRT HOMER1 HSP90B1 HSPA1B HTR1B IDH1 IFNGR2 IL12B IL1A IL2 IL6 INHBA IRF2 ITCH KATNB1 KCNJ6 KCNMB2 KCNN1 KDR KLF12 KPNA1 KRT32 LCK LPAR2 LRRC4C LUM MAP2K3 MAPK8IP2 MED13 METTL1 MSH5 MSX1 NAPA NF1 NME5 NOX5 NPY NRIP1 NRTN NSD3 NUAK2 NUFIP1 NUP214 OAZ3 PDGFC PIGU PIK3CB PLCD1 PML PPARGC1A PPM1A PRDM1 PRELP PRKCG PYCARD QDPR RAC3 RAD1 RASA1 RBMY1A1 REPIN1 RRAD RTP3 SAMD4A SCN5A SDF2 SEMA4F SHROOM2 SIX1 SLC20A1 SMG1 SNCAIP SNN SNRPD2 SOCS1 SRSF12 SRSF9 SYTL4 TAOK2 TGFA THY1 TLR3 TNFRSF10B TNFSF13 TNPO1 TONSL TP53 TRAF6 TREH TRIAP1 TUBG1 UGCG UHMK1 WARS1 XRN2 YBX3 ZAP70 ZNF177 ZNF675
Column: pone.0123047.s004.xlsx-Table_S3_C5_BP_trt_5_-_trt_0-Unnamed_86
Caption: Romer Biological Process gene set analysis comparing 5 mg/kg morphine (trt5) to control (trt0).(XLSX)  Click here for additional data file

Paper: PMC4386824 (part 23 of 41)
